Paper: PMC12322619
Gene lists read by software from the paper's tables and supplementary files (Rummagene). Names were converted to human gene symbols, whatever the organism studied; row order is not kept.

Column: BIT-122-2522-s001.docx-0-Gene
Genes (9): CASP3 ALB CYP3A4 CA9 GLUL GAPDH ADIPOQ FABP4 MKI67
